Paper: PMC12466740
Gene lists read by software from the paper's tables and supplementary files (Rummagene). Names were converted to human gene symbols, whatever the organism studied; row order is not kept.

Column: animals-15-02715.nxml-Table_1-Genes
Genes (8): GAPDH, PGM2L1, MYH1, MYH2, S100A1, MYH7, MFAP4, MYH4
